Paper: PMC7223794
Source: Rummagene, which extracts columns of genes from supplementary tables. Genes are given as human symbols even where the study used another organism, and not in the table's order.

Column: 10989_2020_10043_MOESM1_ESM.docx-1-Gene_Locus
Caption: Supplementary file1 (DOCX 2926 kb)
Genes (13): VIPR2, VIPR1, CRHR2, SCTR, PTH2R, ADCYAP1R1, GHRHR, CRHR1, GLP2R, GLP1R, GIPR, PTH1R, CALCR
